Paper: PMC9010946
Source: Rummagene, which extracts columns of genes from supplementary tables. Genes are given as human symbols even where the study used another organism, and not in the table's order.

Column: fmolb-09-778857.nxml--Description
Caption: PD-L1, CLTA4, GZMB, TIM-3, and LAG3, while other members of LOX showed no relationship (**Table 2**)  Correlation analysis of LOXs and immune biomarkers in PAAD (TIMER)rhoCD8+T cellT cellCD3EB cellMonocyteTAMCD68M1 MacrophageNOS2 (INOS)M2 MacrophageVSIG4NeutrophilsCCR7Dendritic cellHLA-DPA1HLA-DPB1HLA-DQB1HLA-DRAITGAX (CD11c)Natural killer cellKIR2DL3KIR2DL4KIR2DS4KIR3DL1KIR3DL2Th1STAT4STAT1IFNG (IFN-γ)Th2STAT6IL13TfhTh17T cell exhaustionCTLA4GZMBHAVCR2 (TIM-3)LAG3
Genes (21): CCR7 CD3E CD68 CTLA4 GZMB HLA-DPA1 HLA-DPB1 HLA-DQB1 HLA-DRA IL13 KIR2DL3 KIR2DL4 KIR2DS4 KIR3DL1 KIR3DL2 LAG3 STAT1 STAT4 STAT6 STIM1 VSIG4
